Source: Rummagene, which extracts columns of genes from supplementary tables. Genes are given as human symbols even where the study used another organism, and not in the table's order.

Genes (10): RPS13, RPS16, RPS17, RPS20, RPS21, RPS23, RPS24, RPS25, RPS26, RPS27
Column: 12887_2024_Article_5286.nxml-Table_3-Unnamed_0; 12887_2024_Article_5286.nxml-Table_6-Items; 12887_2024_5286_MOESM3_ESM.docx-1-Items; 12887_2024_5286_MOESM3_ESM.docx-2-Item

Genes (16): PSMD1, RPS13, RPS15, RPS16, RPS17, RPS18, RPS19, RPS20, RPS21, RPS23, RPS24, RPS25, RPS26, RPS27, RPS28, RPS5
Column: 12887_2024_5286_MOESM3_ESM.docx-0-Unnamed_0

Paper: PMC12010550
